Paper: PMC4635026
Source: Rummagene, which extracts columns of genes from supplementary tables. Genes are given as human symbols even where the study used another organism, and not in the table's order.

Column: v1.xml-Table_1-5_Gene
Genes (6): ETV6, LMNA, NTRK3, SQSTM1, TFG, TPM3
